Paper: PMC4504844
Gene lists read by software from the paper's tables and supplementary files (Rummagene). Names were converted to human gene symbols, whatever the organism studied; row order is not kept.

Column: v1.xml-Table_1-Gene
Genes (8): NR0B2, ACOX1, ABCB11, CPT1A, FGF19, CYP7A1, CYP2E1, NR1H4
